Paper: PMC3293937
Gene lists read by software from the paper's tables and supplementary files (Rummagene). Names were converted to human gene symbols, whatever the organism studied; row order is not kept.

Column: v1.xml-Table_II-Unnamed_0
Genes (5): CALCA, CCL2, IL10, IL13, IL6
